Source: Rummagene, which extracts columns of genes from supplementary tables. Genes are given as human symbols even where the study used another organism, and not in the table's order.

Genes (6): BAG6, C6orf47, CLIC1, GPANK1, MSH5, PRB3
Column: 13098_2025_Article_1945.nxml-Table_1-Group

Paper: PMC12557898
